Paper: PMC12965768
Source: Rummagene, which extracts columns of genes from supplementary tables. Genes are given as human symbols even where the study used another organism, and not in the table's order.

Column: v1.xml-Table_1-HIV_vs_CT
Genes (7): BNIP3, HSPA1A, PRDX1, PRDX3, SOD1, SRXN1, TXNRD2
